Source: Rummagene, which extracts columns of genes from supplementary tables. Genes are given as human symbols even where the study used another organism, and not in the table's order.

Genes (788): AARS1, ABCF1, ABHD4, ABL1, ACAD9, ACE, ACER1, ACER2, ACKR4, ACSM4, ACVRL1, ADAM21, ADCY9, ADCYAP1R1, ADGRB1, ADM, ADNP, ADRA2A, ADRB2, ADSL, AGER, AGO4, AGRP, AHSG, AIDA, AIRE, AKAP8L, AKR1B1, ALDH5A1, ALDOA, ALOX12, ALOX15, ALOX15B, ALPK1, AMDHD2, AMIGO2, AMPD2, ANKH, ANO9, ANTXR1, ANXA1, ANXA2, ANXA5, AP2A1, AP5S1, APEX2, APOA4, APOBEC3C, APP, APRT, ARAP2, AREG, ARG1, ARHGAP4, ARHGAP44, ARHGEF19, ARID3A, ARL2, ARMS2, ARRB2, ASB11, ASCL4, ASGR1, ATF3, ATG5, ATP11B, ATP1B2, ATP6V0A1, ATRX, AURKAIP1, AVPR1A, BACE1, BAG2, BAX, BCAR1, BCL2L13, BCL3, BCLAF1, BECN1, BMAL1, BMP2, BMPR1A, BMPR1B, BOD1, BRCC3, BRK1, BTLA, C1GALT1C1, C3, CADPS, CALCA, CALM3, CALR, CAMSAP2, CASK, CASQ2, CATSPER3, CATSPERD, CAV1, CBFB, CBLB, CBS, CBX5, CCDC50, CCL18, CCL24, CCL4, CCNA2, CCR5, CCSAP, CD180, CD38, CD70, CD80, CD93, CDC42EP4, CDHR1, CDK1, CDK10, CDK19, CDON, CEACAM1, CENPL, CEP85, CFH, CFI, CHD7, CHMP5, CHMP6, CHRNA3, CHST8, CIAO2B, CIMAP3, CIT, CLCNKA, CLDN1, CLEC16A, CLEC4D, CLU, CNNM4, CNOT12, CNOT6L, CNR2, COCH, COL1A1, COL5A2, COL6A1, COMP, COPS2, CPEB2, CPSF1, CPTP, CR1, CREBRF, CRY2, CRYAB, CSF1R, CTR9, CTSS, CTSV, CUL3, CX3CL1, CXCL6, CXXC1, CYBB, CYFIP2, CYP1A1, CYP26B1, DAB1, DAB2IP, DACT1, DAG1, DAP, DAZ4, DBI, DBNDD2, DCLRE1B, DDIT4, DECR2, DEFB114, DGUOK, DHFR, DMRT1, DNAAF6, DNAH5, DNAJC1, DNAJC13, DNAJC15, DOCK10, DRAM2, DRD2, DRD5, DSPP, DUS2, DUSP6, DUSP7, DVL2, DYNC1LI1, DZIP1, ECM1, EDN1, EEF1A1, EEF2K, EFNA1, EFNA2, EGFR, EIF2B5, EIF2D, EIF4H, ELANE, ELN, EMC10, EMD, EML2, EN2, EP300, EPHA2, EPO, ERBB2, ERCC2, ERCC3, ERN1, ESR1, ESRP1, ETS1, EVL, EXOSC9, EZR, FADD, FAM111A, FAM20C, FANCB, FAR2, FBXO15, FBXO4, FCGR2A, FCN1, FCN3, FER, FERMT1, FGD5, FGF12, FGF16, FGF2, FGFR1, FGFR2, FGFR4, FGR, FIP1L1, FKBP4, FLG, FLT1, FLT4, FMO1, FNBP1L, FOXG1, FOXP1, FOXP3, FRMD7, FSTL4, FTH1, FXYD3, FYN, FZD1, FZD2, GAB1, GADD45A, GAK, GAS6, GBP1, GBP6, GBX2, GC, GCLM, GDF5, GFAP, GHRL, GJA10, GK, GLB1, GLI2, GLIPR2, GLP1R, GLRA2, GLS, GNAQ, GOT2, GPAM, GPC5, GPCPD1, GPD2, GPER1, GPIHBP1, GPR35, GPR55, GPR62, GREM1, GRIN1, GRIN2D, GRK5, GSTT1, GTPBP1, GYS1, H1-2, H4C13, H4C6, HAND1, HAND2, HAP1, HDAC3, HECW1, HES1, HEY1, HFE, HIF1A, HKDC1, HLA-DOA, HLA-F, HNF1B, HNRNPD, HNRNPK, HOXA6, HOXC9, HOXD8, HPS4, HRAS, HRG, HSD17B10, HSP90AB1, HSP90B1, HSPA1B, HSPA8, HSPBP1, HTR2A, HTR7, HTRA2, HYAL2, IBTK, IFITM1, IFNA21, IFNG, IFNGR1, IGF1, IKBKG, IL15, IL18R1, IL1B, IL2RA, IL31RA, IL36B, IL7, ILF3, INHA, INO80, INS, INSR, IP6K2, IRAK1, ISCU, ISL1, ITCH, ITGB1, ITGB1BP1, ITPKC, JMJD6, JPH4, JUP, KAT2A, KDM5A, KIF18A, KIF24, KISS1, KIT, KLF15, KMT2E, KMT5C, KRTAP10-6, KRTAP12-1, LACRT, LAMP3, LAMTOR2, LAMTOR4, LCE1C, LCN2, LCN6, LEP, LGALS3, LHB, LIG4, LIN7B, LMAN1, LMOD1, LOX, LOXL2, LPAR1, LRP10, LRP4, LRRC55, LRRC7, LSM14A, LTBP1, LTBP2, LYL1, LYN, MACF1, MAF, MAG, MAGED1, MANF, MAP2K4, MAP2K7, MAP3K11, MAP3K3, MAP4K2, MAP6, MAPK1, MAPK15, MAPK3, MB, MBOAT4, MEF2C, MEGF8, MET, MIER1, MKKS, MRAP, MRPL38, MRPS11, MRPS23, MSTN, MSX2, MTAP, MTHFR, MTMR4, MTREX, MYB, MYO5A, MYOCD, MYOZ1, MZB1, NAA50, NACC2, NAPEPLD, NCDN, NCF1, NDUFAF2, NECTIN2, NEDD1, NEDD4L, NEO1, NFKB1, NFYA, NID1, NKX2-1, NKX2-5, NLRC4, NLRP7, NMB, NODAL, NPAS4, NPC1, NPHP4, NPLOC4, NPM3, NPR1, NPR3, NPTN, NQO1, NR4A2, NRARP, NRP1, NRXN2, NTF3, NTSR1, NUP50, NUP62, NUPR1, OGDH, OLA1, ONECUT2, OR10G2, OR10T2, OR2K2, OR5L2, OSCAR, OSM, OTUD7B, OVOL2, P2RX4, P4HA2, PA2G4, PABPN1, PAF1, PAFAH1B1, PAK1, PAK3, PAN3, PAOX, PARN, PARP1, PARP10, PARP9, PASK, PAX2, PCDH15, PCDHB13, PCID2, PCNA, PDCD10, PDE3A, PDE4B, PDE5A, PDE8A, PDGFB, PDGFRA, PDHA1, PDK2, PDS5A, PFAS, PGLYRP1, PHACTR3, PHF8, PI4K2A, PIAS1, PIP5K1C, PKD1, PKD2, PKP1, PLA2R1, PLPP1, PLXNA1, PML, PODN, POGLUT1, POLE4, POLR3E, POMC, PPFIA1, PPL, PPP1R8, PPP2R3C, PPP2R5B, PPP6R1, PRDM14, PRKAA1, PRKAG3, PRKAR1A, PRKCA, PRKCG, PRKD1, PRM1, PRMT7, PRNP, PRORP, PRPF19, PRSS37, PSAP, PSMA1, PSMA4, PSMC1, PSMC5, PSMC6, PSMD11, PSMD12, PSMD2, PSMD6, PSMD7, PSME2, PTBP3, PTEN, PTGER2, PTGER4, PTGS2, PTH1R, PTK2B, PTPN2, PTPRC, PTPRK, PTPRN, PTPRS, PYCARD, QNG1, RAB11FIP3, RAB1A, RAB3B, RAC2, RACGAP1, RANBP17, RANBP2, RANBP3L, RARG, RASGRF1, RBBP4, RBM23, RDH11, REN, REST, RGN, RHBDD3, RHOA, RIPOR2, RND2, RNF207, RNF8, ROCK1, RP2, RPF2, RPL36, RPS16, RPS6KA5, RRN3, RSPO1, RUFY3, RUVBL1, S100A12, S100A9, SAFB, SBF1, SCG5, SCIN, SCLT1, SCN8A, SDC4, SEC23IP, SEC63, SEH1L, SEMA4A, SEMA7A, SERPINA3, SERPINB9, SERPIND1, SERPINF2, SFRP1, SFTPD, SGPP1, SH3BP1, SHH, SHMT1, SIK1, SIRPA, SIRT1, SIX1, SIX4, SIX5, SLA, SLC19A1, SLC22A8, SLC34A3, SLC35C1, SLC39A5, SLC51B, SLC5A3, SLF1, SLF2, SLFN13, SLX1A, SMARCA4, SMOC1, SMPDL3B, SNAP25, SNAP91, SNCA, SNCB, SNRPA, SOCS1, SOD1, SORBS2, SOS1, SOX9, SPA17, SPACA3, SPARC, SPINT1, SPN, SPTAN1, SPTBN2, SRCIN1, SREBF1, SRSF3, STAR, STEAP2, STMN1, STOM, STT3B, STX2, SUCNR1, SULT2A1, SWAP70, SYBU, SYT17, SYT5, SYT9, TAF7, TAOK2, TBX1, TBX6, TBXAS1, TCAP, TCHP, TDG, TEAD2, TERF2, TET2, TEX12, TFF3, TFPI, TGFB1, TGFB3, THOC6, THY1, TIAM1, TIAM2, TICAM2, TIGIT, TIRAP, TLR2, TLR4, TLR5, TMBIM1, TMEM14A, TMEM201, TMEM33, TMEM67, TMEM86A, TMOD1, TNF, TNFRSF14, TNIK, TNIP2, TNPO2, TP53, TP53BP1, TRADD, TRAF2, TRAF6, TRIM25, TRIM27, TRIOBP, TRPM4, TRPM5, TRPV3, TSPO, TTL, TUBA1A, TYMS, TYRO3, UBAP1, UBE2J2, UBE2U, UBQLN1, UBQLN2, UBR3, UBR5, UCP2, UHMK1, ULK2, UNC13A, UNC5CL, UQCC3, USF2, USP30, VDR, VEGFA, VEGFD, VIP, VPS26A, VPS35, VPS37A, VPS4A, VPS4B, VTN, VWA1, WASHC2C, WASL, WDR19, WFDC5, WFDC6, WIPI1, WNT4, WNT7B, WRN, XRCC5, ZDHHC6, ZHX2, ZNF106, ZP3, ZSWIM4, ZSWIM8
Column: bt-30-1-98-supple2.xlsx-GO_BP-Unnamed_163

Genes (779): ABL1, ABL2, ACACA, ACHE, ACO2, ACTG1, ACTR3C, ACVR2B, ADAM20, ADAM22, ADH1C, ADHFE1, ADM, ADM2, ADORA2A, AGL, AGT, AGTR1, AGTR2, AIFM1, AIM2, AKAP6, AKT1, ALDH5A1, ALG10B, ALOX15, ALOX15B, AMBRA1, ANAPC11, ANK2, ANKRD13B, AP3B2, APLF, APLN, APOB, APOD, APOE, AR, ARAP1, ARF1, ARFGAP3, ARHGAP5, ARL6IP1, ARNT, ASB5, ASCL1, ASGR2, ATAD5, ATF4, ATF6B, ATOH8, ATP1B3, ATP5F1A, ATP6V1D, ATP8B1, ATR, AURKA, AVPR1A, BAAT, BAD, BAIAP2L1, BAK1, BAX, BAZ1B, BBS2, BBS4, BBS7, BCL10, BCL6, BID, BIRC2, BMP10, BMP2, BMP6, BMPR2, BRCC3, C10orf71, CA8, CACNA2D2, CALR, CAPN3, CASP9, CAV1, CAV3, CBFA2T3, CCL19, CCL25, CCL5, CCNB1, CCNH, CCP110, CCR7, CD19, CD200R1, CD27, CD2AP, CD36, CD40, CD86, CDC23, CDC26, CDC42, CDC6, CDK5R1, CDK5R2, CDK5RAP2, CEP162, CFAP100, CHAC1, CHFR, CHIA, CHMP2A, CHMP3, CHRNA7, CHUK, CISD2, CLCNKB, CLDN5, CLEC16A, CLOCK, CNN2, CNOT1, CNOT10, CNOT6L, CNR2, COL4A3, COL6A1, COLEC12, COMMD1, CORO1B, CPEB1, CPNE1, CRAT, CREBBP, CRIPTO, CSK, CST11, CST3, CTDNEP1, CTDSPL2, CTNNB1, CTSS, CTTN, CUL3, CUX1, CXCL11, CYFIP1, CYP1A2, CYP1B1, CYP4B1, DAB2, DAB2IP, DAXX, DCN, DDRGK1, DDX20, DDX39B, DDX3X, DERL2, DHODH, DHRS7C, DLG1, DLL1, DLL4, DMAC2L, DMTN, DNAAF11, DNAJA3, DNAJB11, DNAJC18, DNM2, DSC1, DSCC1, DTX3L, DUSP19, DUSP7, DUSP8, DUSP9, DVL3, DYNC2I2, E2F1, ECI1, EDA, EDN2, EED, EEF1A2, EFNA1, EFNA3, EGF, EGFR, EGR1, EIF2A, EIF2AK2, ELANE, ELOVL1, EMD, ENG, ENO1, ENPP4, ENTPD5, ENY2, EPAS1, EPC1, EPGN, EPHB2, EPS15, ERBB4, ERCC4, ERRFI1, ESR1, ETS1, ETV2, EXOC1, EXOSC10, FAF1, FANCF, FASTKD1, FBXL5, FBXO7, FBXW11, FBXW7, FCGR2B, FCRL3, FEZ2, FEZF2, FGA, FGF12, FGF14, FGF20, FGFR3, FGR, FHL1, FITM2, FKBP1A, FMN2, FMOD, FMR1, FN1, FOLR1, FOXA1, FTL, FXYD1, FZD2, FZD4, FZD6, FZR1, G6PD, GADD45A, GCH1, GDF2, GDF3, GDF9, GEMIN4, GHRHR, GJA1, GLI1, GLI3, GLUL, GNAI2, GNAO1, GNAS, GORASP1, GPD1L, GPER1, GPLD1, GRIN1, GRIN2A, GRIPAP1, GRK6, GRM1, GSN, GSTT2, GTPBP3, GUCA1B, GUK1, GYS2, GZMB, H1-3, H2AX, H3C14, H4C12, H4C16, H4C7, HACD3, HADH, HAND1, HARS1, HAUS8, HCN1, HES5, HEY2, HFE, HIF1A, HIPK2, HLA-G, HLCS, HNRNPA0, HOXA7, HOXC11, HOXD9, HP, HPCA, HPX, HSD17B8, HSP90AA1, HSPA9, HTR1A, HTRA3, HYAL2, ICAM2, IDH1, IFNA1, IFNB1, IFNGR2, IFNL2, IFT20, IFT54, IFT80, IGF1, IGSF8, IGSF9, IHH, IL18, IL1R1, IL37, IL4, IL7R, ING5, INHBA, INKA2, INPP5J, INPPL1, INS, IQGAP3, ISYNA1, ITGA6, JAGN1, JAK2, JAK3, JPH4, JRK, KANK3, KATNA1, KDM4D, KDM6B, KDR, KIF18A, KIF1A, KITLG, KLRK1, KNG1, KRAS, KRT14, KRTAP10-10, KRTAP10-7, L1CAM, LAMP2, LAMTOR1, LCE1D, LCMT2, LCN2, LDHAL6A, LDOC1, LETM1, LIF, LINGO1, LIPA, LMNA, LOC102724197, LPAR3, LRGUK, LRIG2, LRP1, LRP2, LRP5, LRRK2, LSM4, LY6H, LY96, LYAR, LYN, M6PR, MACF1, MACROH2A1, MAN2A1, MAP10, MAP2, MAP2K1, MAPK14, MAPK3, MAPKAPK5, MAPT, MARVELD2, MATN3, MCU, MDM2, MEIS1, MESP1, MIF, MMD, MMP21, MMP28, MOS, MRPL36, MRPS33, MRPS9, MSRB2, MTBP, MTCH1, MTHFR, MTMR14, MTNR1B, MTOR, MTR, MTSS1, MYADM, MYCBP2, MYDGF, MYF5, MYO18B, MYOG, MYOT, NABP1, NAPEPLD, NAT1, NAXD, NCAPD3, NCAPH2, NCKAP1L, NCOR1, NCR3, NDEL1, NDRG3, NDST4, NECTIN1, NEK5, NELFA, NEUROG3, NFKBIA, NFYB, NKD2, NKX2-5, NKX3-1, NKX3-2, NKX6-2, NLGN1, NOL6, NOP53, NOS2, NOS3, NOTCH1, NOX1, NOX4, NPAS4, NPNT, NPR2, NPTN, NQO2, NR1H2, NR5A1, NSMF, NTF4, NUBP1, NUF2, NUP107, NUP214, NUP54, NUPR1, OCA2, OPRK1, OR10H2, OR5K1, OR6P1, OR7A17, OTOF, P2RX4, P2RX7, P2RY12, PABIR1, PADI6, PAF1, PAK1, PAK2, PAK3, PALS1, PAPSS2, PARP9, PAX6, PCBD2, PCDHB12, PCK1, PCLO, PCNA, PDCD10, PDE4D, PDGFB, PDGFRA, PDHA2, PDK3, PELO, PGF, PGM2L1, PHGDH, PHLDA1, PI4K2A, PLCE1, PLCL2, PLEK2, PLEKHA1, PLN, PLOD1, PLOD3, PLXNA3, POLE3, POMZP3, POTEI, PPARA, PPARD, PPARGC1B, PPID, PPM1D, PPM1J, PPP1R10, PPP1R14A, PPP1R15A, PPP1R9B, PPP2R5B, PRAG1, PRDX5, PRKAA1, PRKACB, PRKCA, PRKCD, PRKCH, PRKCI, PRKCZ, PRM2, PRNP, PROX1, PRPF19, PRSS8, PSAP, PSMA2, PSMA5, PSMA8, PSMC2, PSMC6, PSMD12, PSMD13, PSMD3, PSMD8, PTEN, PTGER3, PTGFR, PTK2, PTPN18, PTPN22, PTPRC, PTPRN2, PTPRS, PXN, PYCARD, RAB18, RAB43, RAB4A, RAB7B, RAD51, RAF1, RAN, RAP1GAP2, RAP2A, RAPH1, RASA3, RASGRF2, RASIP1, RB1, RBBP7, RBPJ, RC3H1, REG3G, REL, RELA, RELN, REST, RETREG3, RGCC, RGS17, RHOC, RHOXF1, RIMS2, RIPK1, RIPK2, RIPOR2, RIT2, RNF139, RNF216, RPE65, RPGR, RPL10L, RPS17, RPS3, S100A13, S1PR3, SARM1, SASH1, SCAI, SCARF1, SCN9A, SCT, SCYL2, SDC4, SEL1L, SELENOK, SEMA3D, SEMA3E, SEMG1, SERP1, SERPINB10, SERPINF1, SESN2, SET, SETSIP, SETX, SF1, SFR1, SFRP1, SFRP2, SFTPD, SGCB, SGTA, SH3GL2, SH3RF2, SHANK3, SHH, SIAH2, SIL1, SKI, SLC1A1, SLC25A1, SLC26A3, SLC2A4, SLC2A8, SLC30A8, SLC35C1, SLC39A14, SLC52A2, SLC9B2, SLCO4A1, SLIT2, SMAD3, SMAD5, SMG1, SMO, SMOC2, SMPD3, SMYD1, SNAI2, SNCA, SNX25, SNX5, SOCS5, SOCS6, SOD1, SON, SOST, SOX10, SOX11, SPAG17, SPARC, SPEF1, SPHK1, SPIC, SPRED1, SPRED2, SPTB, SREBF2, SRF, SRRM2, SRSF4, ST18, ST6GALNAC5, STAP1, STAR, STAT3, STAT5B, STIL, STK11, SUFU, SULF1, SV2A, SVBP, SYMPK, SYT11, SYT2, SYT6, SYT7, SYT9, TACSTD2, TADA2B, TAF9, TARM1, TARS3, TBX1, TBX20, TBX3, TBXT, TCF7L2, TDRD9, TERT, TEX11, TGFB1, TGFB2, TGFBI, TGFBR1, TIMM13, TLR3, TLR7, TMEM14A, TMEM161A, TMOD1, TNF, TNFAIP1, TNFAIP3, TNFRSF1A, TNFSF14, TNFSF18, TNFSF4, TP53BP1, TP63, TPCN2, TPD52L1, TPH1, TPR, TRA2A, TRAF2, TRAF6, TRH, TRIM32, TRIM5, TRPC1, TSC1, TSG101, TSPYL4, TTC21A, TTL, TTLL1, TTYH2, TWIST2, TYROBP, TYSND1, UBAC2, UBQLN1, UBR5, UCHL1, UCP2, USP33, USP47, USP8, VAMP4, VASH1, VEGFA, VEGFB, VPS37B, VPS4A, VSNL1, WASF1, WASHC2C, WASHC5, WDPCP, WNK1, WNK4, WNT11, WNT5A, WRNIP1, XPA, XPO1, YTHDF2, ZBTB1, ZNF513
Column: bt-30-1-98-supple2.xlsx-GO_BP-Unnamed_164

Genes (766): AAAS, ABCB4, ABHD17C, ABL1, ACOD1, ACOT13, ACTN3, ACTR3B, ACVR1C, ACVRL1, ADAMTSL2, ADARB1, ADCY8, ADCYAP1R1, ADNP, ADRB2, ADTRP, AEBP2, AFAP1L2, AGTR1, AGTR2, AGXT, AIFM1, AIP, AKAP4, AKT1, ALAS2, ALDH1L2, AMBP, AMER1, AMOT, AMPD3, ANAPC5, ANK3, ANO1, ANO9, ANXA1, APAF1, APBB1, APEX1, APOA1, APOE, APP, AQP3, AREG, ARFIP2, ARHGAP33, ARHGAP35, ARHGAP4, ARHGAP6, ARHGEF10, ARHGEF15, ARHGEF18, ARID2, ARRB1, ARRB2, ARRDC3, ASAH2, ASAP1, ASB9, ASH2L, ASS1, ATF5, ATF6B, ATG5, ATM, ATP11A, ATP11C, ATP1B1, ATP2A3, ATP6AP1, ATP6V0A2, ATP6V0E2, ATP7A, ATP8A2, ATXN3L, AXL, B4GALNT1, BACE2, BAD, BAX, BBC3, BBS1, BBS4, BEST3, BIN3, BIRC3, BMAL1, BMP2, BMP4, BOK, BRAF, BRCA1, BRIP1, BRSK1, BRWD3, BTRC, C3, C4BPA, C5AR2, CACNA1A, CACNA1H, CADM1, CAMK2A, CANX, CASP10, CATSPERG, CAV3, CBLN1, CBX8, CCL20, CCN3, CCNB1, CCND1, CCNYL1, CCR2, CCR7, CD160, CD59, CDC20, CDC25A, CDC6, CDH24, CDHR3, CDK10, CELSR1, CENPL, CFAP221, CFAP418, CFHR1, CHMP2A, CHMP3, CHMP4B, CHMP5, CIAO2B, CIC, CILK1, CKS1B, CLDN4, CLEC4C, CLIP1, CLP1, CLU, CMA1, CNIH2, CNR1, CNTN4, COL3A1, COL4A3, COL6A2, COMP, CPNE1, CPT1C, CRACR2A, CRADD, CREB3L4, CRYAB, CSF1, CSF1R, CSK, CSNK1D, CTSO, CX3CL1, CX3CR1, CXADR, CXCL11, CXCL5, CXCL6, CYBA, CYLD, CYP1B1, CYP26B1, CYP7A1, DAG1, DBN1, DBNL, DCST1, DDT, DDX39B, DDX51, DERL1, DIPK2A, DLAT, DLG5, DMRT1, DNAAF3, DNAJC3, DNMT1, DNMT3A, DOK1, DOLK, DRD1, DSG1, DUSP18, DUSP29, DUSP8, DUSP9, DVL1, DVL2, DYNLL1, DYNLL2, DYRK3, E2F2, EDNRA, EDNRB, EFNA1, EFNA4, EGFR, EIF1AD, EIF2A, EIF2AK2, EIF3C, EIF4A3, EIF4G1, EIPR1, ELOVL3, EMB, EML1, EP300, EPHA3, EPHA4, EPHA7, ERBB2, ERCC2, ERCC3, ERCC5, EREG, ETNPPL, ETV5, EXOSC9, EZR, FANCG, FCGR3A, FCN3, FEZ1, FGA, FGB, FGF13, FGF21, FGR, FHL1, FIBIN, FIP1L1, FKBP8, FLCN, FLNA, FLRT3, FMN2, FMR1, FOS, FOXB1, FOXC2, FOXD1, FOXF1, FOXG1, FOXM1, FOXN4, FOXO4, FSHB, FUCA1, FXYD3, FZD6, FZR1, GABRB3, GATA2, GDA, GDF15, GDNF, GEMIN5, GGN, GHSR, GJA5, GJB2, GK2, GLI2, GLUD1, GNA12, GNB1, GNMT, GNRH1, GOLGA6A, GOPC, GPR37L1, GRB10, GRIN1, GRIN2A, GRIN2B, GRINA, GRM2, GSTP1, GSTZ1, GTF3C5, GTSE1, GUCA2B, H1-4, H1-5, H2BC17, H4C11, H4C14, HAND2, HAUS3, HBA1, HCRT, HECW1, HEPACAM2, HFE, HGF, HIBCH, HIF1A, HIP1R, HK1, HLX, HMGB4, HMGN3, HMX2, HNF1B, HOXA9, HOXD10, HOXD3, HP, HRAS, HRK, HSD17B7, HSP90AB1, HSPA1A, HTR1B, HTT, HYDIN, ICAM2, ICAM3, IDH2, IFI16, IFNA2, IFNG, IFNL3, IFNLR1, IGF1R, IGFBP5, IL10, IL12A, IL2, IL23A, IL36A, IL36B, IL4, IL4R, IL6, ILK, INHBB, INSIG1, INSR, IQSEC3, IRF1, IST1, ITGA8, ITGB8, KANSL1L, KAT2A, KCNH5, KCNMB4, KCTD13, KDM4C, KIT, KLHL10, KREMEN1, KRTAP10-9, LCE1E, LCN1, LEF1, LGALS8, LGALS9, LILRA5, LIPC, LMOD3, LMTK3, LOX, LRRC15, LRRC32, LRRC8A, LRRK2, LTF, MACF1, MAP2K6, MAP3K13, MAPK7, MAPKBP1, MARCKS, MAX, MBTPS1, MCF2, MCTP1, MDM4, MED1, MEGF8, MIA3, MIEF2, MIPEP, MKKS, MLH1, MMP8, MORF4L2, MPHOSPH8, MPI, MRPL1, MRPL34, MST1R, MSTN, MT3, MTCH2, MTOR, MTR, MTRR, MUC20, MYF6, MYO5A, MYOF, NCF2, NCOA1, NDFIP1, NDUFAF4, NEDD4L, NEURL1, NF1, NFKBIE, NFYC, NHP2, NIPA1, NKX1-1, NLRP1, NOCT, NODAL, NOP53, NOS1, NOTCH1, NOTCH2NLA, NPHP4, NPSR1, NPTN, NT5M, NTF3, NTRK1, NUCKS1, NUDT15, OBSCN, OPN1SW, OPRM1, OR10X1, OR5H1, OR5L2, OVOL2, OXA1L, OXT, P2RX4, P2RY1, P2RY8, PACSIN2, PAK2, PAK3, PAM16, PANK3, PAPSS1, PARN, PARP1, PAWR, PAX2, PAX8, PAXBP1, PCBP4, PCDHB11, PCK2, PCLO, PDE3B, PDHB, PDK4, PDPK1, PER2, PERP, PFN1, PFN4, PGK1, PIGM, PIK3AP1, PIK3R5, PIKFYVE, PINK1, PINX1, PIP4P2, PKD1, PLA2G2F, PLA2G7, PLCB1, PLCD4, PLCE1, PLOD2, PLPP3, PLPPR5, PLSCR3, PLXNA2, PM20D1, PML, PMS2, POC1A, PODN, POFUT2, POLA1, POLL, PPARA, PPARG, PPARGC1B, PPFIA3, PPIAL4G, PPIB, PPM1F, PPP1R9A, PPP1R9B, PPP2CA, PPP6R3, PRDM12, PRDM7, PRICKLE1, PRKAA2, PRKACG, PRKCD, PRKCE, PRKCI, PRKD2, PRKDC, PRNP, PROM2, PRRT2, PSEN1, PSMA3, PSMA6, PSMB11, PSMC3, PSMC3IP, PSMD13, PSMD4, PSMD9, PSME1, PSRC1, PTGER4, PTGS2, PTH, PTK2, R3HDML, RAB11A, RAB8A, RAC1, RAET1E, RAF1, RANGAP1, RAP1A, RAP2A, RAPGEF1, RAPH1, RARA, RBBP5, RBBP8, RBFOX2, RBM3, RBMY1F, RCC2, RDH12, RDX, RELA, RFFL, RGS17, RHOBTB3, RHOT2, RIOK2, RIPPLY2, RNASEH2B, RND3, RNF121, RNF125, RNF149, RNF8, ROCK2, RPS18, RPUSD4, RTN4, RTN4R, RUNX2, RXRA, RYR2, S1PR1, SAA1, SAMD4A, SART3, SBNO2, SCGB1A1, SCN10A, SCN3B, SCRIB, SDE2, SDF4, SEC31A, SEH1L, SELENOT, SEMA5A, SENP5, SERPINB1, SERPINE1, SERPINI1, SFRP1, SFRP2, SFRP4, SFTPA1, SFXN2, SGCD, SGMS1, SGO1, SH3BP1, SH3BP4, SH3PXD2A, SHANK3, SHC1, SHH, SIAH2, SIPA1L1, SIRT2, SIRT4, SIX3, SLC1A2, SLC22A1, SLC25A21, SLC25A22, SLC34A1, SLC35D3, SLC39A12, SLC4A7, SLC5A7, SLCO3A1, SMDT1, SMG6, SMYD3, SNAI2, SNCA, SNCG, SOD1, SOX11, SOX13, SOX6, SPART, SPATA2, SPIRE1, SPN, SPP1, SPR, SPTBN1, SPTSSB, SPX, SRC, SRPK1, SRSF5, SS18L2, ST3GAL2, STAP1, STAR, STAT5B, STEAP1, STEAP4, STX11, STX17, STX3, STX5, STXBP5L, SYT11, SYT12, TAB2, TAF10, TAF4, TAL1, TAOK3, TAPT1, TASOR, TAX1BP1, TBC1D10C, TBC1D14, TBC1D17, TBC1D20, TBC1D25, TBX1, TBXA2R, TCAF2, TCAP, TCF15, TEK, TFDP1, TGFB1, TGFB2, TGFB3, TGFBR1, TIMM10, TLR4, TLR8, TMEM131L, TMEM176A, TMSB4X, TNF, TNFSF10, TNFSF14, TNFSF9, TNIK, TNKS, TNN, TP63, TPCN2, TPH1, TPM1, TPPP3, TPR, TPT1, TRAF2, TRAF6, TRIM27, TRIM32, TRIM67, TRIO, TRPC6, TRPV4, TTC28, TTN, TWNK, TXK, TYMS, UBA52, UBTFL1, UBXN2B, UCP2, UNC93B1, UNG, UPF3B, USP47, UTS2B, VAMP3, VDR, VEGFC, VEGFD, VPS35, VPS37B, VPS4A, VTN, WASL, WDR1, WFDC1, WIPF2, WNK3, WNT1, WNT2B, WNT3A, XBP1, XCL1, XPC, YEATS4, YWHAB, ZDHHC11B, ZDHHC6, ZEB1, ZFP36, ZFPM1, ZNHIT6, ZNRF3, ZP3, ZWILCH
Column: bt-30-1-98-supple2.xlsx-GO_BP-Unnamed_165

Genes (772): A2ML1, AACS, ABAT, ABCA1, ABCC2, ABL1, ACACB, ACOD1, ACSL5, ACSS2, ACTN3, ADAMTS1, ADGRF1, ADORA2B, ADPRH, ADRA2B, AGTR2, AHI1, AICDA, AIPL1, AKIRIN1, AKR1C1, AKT1, ALDH5A1, ALDOC, ALG11, ALOX12, ALPL, ANAPC16, ANGPT4, ANKRD1, ANXA4, AP2A2, AP2B1, APCS, APOA2, APOBEC3H, APP, ARCN1, ARHGAP11B, ARHGAP22, ARHGDIA, ARHGEF15, ARL13B, ARRB1, ASZ1, ATAD1, ATG14, ATP1B3, ATP2B1, ATP5F1B, ATP6V0D2, ATP6V1H, ATP7A, ATPSCKMT, BAD, BAG4, BAG6, BBS2, BDH2, BECN1, BMP2, BMP4, BPNT2, BRCA1, BRCA2, BRINP1, BSN, BST1, BTNL9, BTRC, C4BPB, C9orf72, CABP4, CACNA1C, CACNA1H, CACTIN, CALHM1, CAMSAP1, CANX, CAPN10, CAPN3, CAPZA1, CASP3, CASQ1, CATIP, CATSPER4, CATSPERZ, CAV2, CBFB, CBLL1, CBLN1, CBY1, CCL1, CCL21, CCL3, CCNB1, CCS, CCT6A, CD1C, CD4, CD81, CD9, CD93, CDC20B, CDC25B, CDC25C, CDC42, CDH22, CENPH, CEP164, CFAP46, CFHR2, CFLAR, CHMP2A, CHMP4B, CHP1, CHRD, CHSY1, CLASP1, CLIC1, CLIC4, CLTRN, CLU, CMPK2, CNOT3, CNTN2, COA8, COL16A1, COL1A1, COL20A1, COL6A6, COQ2, CPNE1, CPSF2, CRH, CRHBP, CRIPTO, CRYL1, CSF1R, CSF2, CSNK1A1, CSNK1E, CSTB, CTSS, CX3CL1, CXCL11, CYB5R2, CYLD, CYP27B1, CYP2A6, CYP4F22, CYP8B1, DAB2IP, DACT1, DAO, DDB1, DDIAS, DDX27, DDX3X, DEFB114, DHFR, DHX36, DLD, DMTN, DMXL2, DNA2, DNAJC15, DNAJC19, DNAJC3, DNMT3B, DPF3, DPYSL2, DRD2, DSP, DUSP15, DUSP22, DUSP26, DUSP9, DVL1, DVL2, DVL3, DYNLT1, DYRK2, E2F3, E2F4, E2F8, EARS2, EDA2R, EDN1, EDNRB, EFNA1, EFNA5, EGF, EGFR, EIF1AX, EIF3D, EIF4G1, ELAVL1, ELOVL6, ELP1, EML1, EML3, ENSA, EPGN, EPHA4, EPHB3, EPN2, EPO, ERCC6, ERRFI1, ESCO2, ESPL1, ETS2, ETV5, EVI5L, EXOSC10, EXOSC2, EYA1, F2, FBXO33, FBXW7, FCHSD1, FCN1, FDPS, FEZF1, FGB, FGF1, FGF14, FGF8, FGFBP3, FKBP1A, FLCN, FLNA, FLNB, FLRT1, FMR1, FN1, FNTA, FOXD3, FOXJ1, FOXO1, FOXO3, FOXP3, FUCA2, FXYD4, FXYD7, FYN, FYTTD1, FZD7, GADD45B, GALNT10, GATA2, GATA3, GCDH, GCG, GCN1, GDF2, GDF3, GDI1, GEMIN8, GFI1, GGTLC2, GIPR, GIT1, GLE1, GLI3, GLUL, GNAS, GOLGA2, GOLPH3L, GOT1, GP1BA, GPER1, GPT, GRAMD1B, GRAMD4, GRAP2, GRB2, GREM1, GRHL1, GRIA1, GRIN2A, GRIN2B, GRIN2C, GRK2, GRM3, H1-10, H1-5, H2AB3, H2BC21, H3C7, H4C3, HADHA, HAND2, HAP1, HBA2, HCK, HCLS1, HDAC3, HDAC9, HES5, HGF, HGSNAT, HIF1A, HJV, HLA-E, HMBOX1, HMGB1, HMGB4, HMGN1, HNRNPA1, HNRNPA2B1, HOXA10, HOXA5, HOXD11, HOXD4, HPR, HRK, HSF1, HSPA1A, HSPA1B, HSPD1, HTR2A, HTT, HYAL1, ICAM3, ICAM4, IFI27, IFNA4, IFNL1, IFNW1, IGFBP7, IL12B, IL13, IL17C, IL1A, IL1B, IL22RA2, IL37, IL4, IL5, ILF3, IMPACT, INAVA, INHBA, INPP5J, INS, INSM1, INSRR, IPPK, IRAK1, ISG20, ISL2, ITGA4, ITIH6, JADE3, JAG1, JAKMIP1, JCHAIN, JUNB, KANK1, KANK2, KCNB2, KCNIP3, KDR, KIT, KLF4, KLHL21, KLHL22, KRTAP10-1, KRTAP5-8, LATS2, LCE1F, LCK, LCMT1, LDOC1, LEO1, LGALS9, LGMN, LIG4, LIMCH1, LIMK1, LIPA, LIPE, LMO4, LMOD1, LMOD3, LMTK2, LPAR3, LPIN3, LRP1, LRRC14, LRRK2, LSM5, LST1, MACROH2A1, MAD2L1, MAFF, MAGEA3, MAML1, MAP2K6, MAPK14, MAPK8IP1, MAPK8IP2, MAPKAPK2, MAVS, MBD3L2, MBTPS1, MCEMP1, MDM2, MEAF6, MECP2, MEIS1, MEN1, MESP1, METTL21A, MICALL2, MICU2, MINAR1, MME, MND1, MPV17, MRPL32, MSN, MSRB1, MTA2, MTDH, MTHFD1L, MTM1, MTMR8, MTOR, MTRR, MUC19, MYCBP2, MYO5A, MYOCD, NACC2, NBL1, NCF1, NCF4, NCK2, NCR3, NEDD4, NEK10, NFATC4, NFE2L2, NFKBIL1, NGEF, NIN, NLK, NME9, NMRK2, NOL6, NOS3, NOTCH1, NOTCH3, NPFF, NPHP3, NPPA, NPVF, NR4A3, NRP1, NSA2, NTRK2, NTRK3, NTSR1, NUCKS1, NUMB, NUP37, NUP62, OASL, OCSTAMP, OR10J1, OR10Z1, OR51E2, OR5K1, OR8B2, OSBPL8, OXT, P2RX4, P2RY2, PAFAH1B2, PAK3, PALLD, PANK2, PARP1, PARPBP, PARVG, PAWR, PBX1, PCDHB10, PCDHGA8, PCID2, PDC, PDE2A, PDE5A, PDGFRB, PDK1, PDPK1, PEF1, PENK, PEX14, PEX19, PGAP3, PGR, PHB1, PHIP, PHLDA2, PIP4K2C, PIP5K1C, PKD2, PKN1, PKN2, PLCL2, PLD6, PLK1, PLK3, PLTP, PLXNB1, POLE, POLM, POTEJ, PPCS, PPIP5K2, PPM1B, PPM1E, PPP1R10, PPP1R1C, PPP2CB, PRAG1, PRDM5, PRDM9, PREPL, PRKAB1, PRKCA, PRKN, PRLH, PRMT2, PRNP, PSEN1, PSMA4, PSMA7, PSMC4, PSMD1, PSMD10, PSMD5, PSMD6, PSME2, PSMG2, PSPN, PTEN, PTGFR, PTH, PTK6, PTPN22, PYCARD, PYGO2, RAB6A, RAET1G, RAG1, RAP1A, RAPGEF1, RARA, RARB, RBL2, RBP4, RDH10, RELA, RELB, RETN, RHOG, RHOJ, RHOU, RIC1, RILPL1, RIMBP3B, RIPK2, RIT2, RNASE8, RNASEH2B, RNF152, RNF187, RNF217, ROCK2, ROMO1, RPA4, RPE65, RPL36, RPS19, RTN4R, RUBCN, S100A10, SACK1H, SCEL, SCMH1, SCRIB, SDC2, SEH1L, SEMA5A, SEMA7A, SERP1, SERPINA12, SERPINB13, SERPINE2, SESN1, SF1, SFRP2, SFRP5, SGCG, SGSM1, SGTA, SH3D19, SHANK3, SHH, SIGLEC10, SIRT1, SIRT2, SIX4, SKP2, SLC1A3, SLC22A3, SLC24A1, SLC25A1, SLC25A22, SLC30A7, SLC38A6, SLC4A8, SLC7A10, SLC7A7, SLC7A8, SLC8A2, SLC9A1, SLCO1B3, SLIT2, SLPI, SMAD3, SMAD4, SMAD5, SMAP1, SMR3A, SMURF1, SNAP23, SNAP29, SNAPIN, SNCA, SNX18, SNX6, SOCS5, SOD1, SOD2, SOX9, SP100, SPAST, SPIRE1, SPTA1, SPTBN2, SRF, SRPK2, SRSF6, SS18L1, ST3GAL4, STAT1, STAT6, STK26, STK39, STX4, STXBP4, SUMO1, SYMPK, SYTL4, TAF1, TAF11, TAOK3, TBC1D30, TBX21, TCF15, TCF21, TEKT3, TENM3, TESC, TET2, TEX15, TFDP2, TGFA, TGFBR2, TGFBR3, THBS1, THEM4, TIMM21, TIMM9, TIRAP, TLCD3B, TLR10, TMEM225, TNF, TNFRSF14, TNFRSF1A, TNFRSF21, TNFSF10, TNFSF4, TNMD, TPI1, TPRKB, TRAF2, TRAF6, TRAT1, TRIM15, TRIM67, TRIML2, TRIP13, TRPM4, TRPV4, TSC1, TSLP, TSPO, TWIST1, UBA52, UBB, UBE2D3, UBE2N, UBE3A, UBIAD1, UBL5, UBR2, UBXN1, UCN, ULK1, UNC13C, UNC13D, UPF3A, UPP1, USP13, USP47, USP8, VANGL2, VASP, VAV1, VGF, VIP, VPS11, VPS37C, VPS4A, VSNL1, VTA1, WDR36, WDTC1, WHAMM, WNK2, WNT1, WNT16, WNT2, WRNIP1, WT1, WWTR1, XCL1, XIRP2, XKR7, XPOT, XRCC5, YOD1, YTHDC2, YWHAE, YWHAZ, ZEB1, ZFP36L1, ZNF385A, ZNF497, ZNF580, ZNRF3, ZP4, ZSWIM8
Column: bt-30-1-98-supple2.xlsx-GO_BP-Unnamed_166

Genes (772): ABCA4, ABL1, ABL2, ABR, ACD, ACLY, ACSM2B, ACTN3, ACVR1C, ACY3, ADGRA2, ADGRE2, ADH6, ADIPOQ, ADORA2A, ADPRH, AGRP, AKR1B10, AKR1C2, AKT1, AKT2, ALAD, ALDOB, ALKAL1, ALKBH3, AMBP, AMBRA1, AMELX, AMFR, ANAPC11, ANAPC4, ANKRD1, ANKRD54, ANO6, ANXA2, ANXA3, ANXA5, AP2A1, APCS, APLF, APLNR, APOC1, AQP11, ARF6, ARFIP1, ARFIP2, ARG1, ARHGDIB, ARHGEF16, ARL8A, ARRB2, ASCL2, ASCL4, ASIC1, ASNSD1, ASS1, ATAD5, ATF1, ATG13, ATG5, ATP2B2, ATP2B4, ATP6V1B1, ATP6V1C2, ATXN2L, AVP, B4GALT6, BAK1, BAMBI, BANK1, BARD1, BBS2, BBS4, BCL11A, BCL2, BCL3, BCL6, BGLAP, BHLHE41, BIN1, BLOC1S2, BLOC1S4, BMERB1, BMP2, BMP4, BMP6, BMPER, BNIP3, BRCA1, BRD7, BRDT, BRSK2, BST1, C1QC, C1QTNF1, CA2, CAB39, CACNA1D, CACUL1, CALM1, CAMSAP1, CANT1, CAPRIN2, CAPZA2, CARNMT1, CASQ2, CASS4, CAV1, CAV3, CBARP, CBLN1, CCDC63, CCDC88B, CCL11, CCL22, CCL3, CCL4, CCN1, CCN2, CCNB3, CCNE1, CCNYL1, CD14, CD19, CD36, CD38, CD40LG, CD74, CDC25C, CDC50A, CDK1, CDKL3, CELA2A, CENPI, CHEK1, CHMP2A, CHMP2B, CHMP3, CHP2, CHRNA10, CKAP5, CKS2, CLASP1, CLCA4, CLEC4E, CLIC2, CLN3, CLSTN3, CNKSR3, CNOT6, CNP, CNTN6, COL1A1, COL1A2, COL28A1, COL5A1, COMP, COMT, COQ8A, CORO1A, CPLX3, CPNE7, CPXM2, CR1, CREB1, CRHBP, CRIPTO, CRK, CRYAB, CSF3, CSF3R, CSN2, CSPG4, CTBP2, CTNNB1, CTR9, CTSW, CX3CL1, CXCL10, CXCL5, CYB5R1, CYBA, CYLD, CYP11A1, CYP2A7, CYP7A1, DAAM1, DAB2IP, DARS1, DCAKD, DCN, DCTN3, DCTPP1, DCUN1D3, DDB2, DDIT3, DENND1C, DHDH, DIABLO, DISC1, DLG1, DLK2, DNAJB13, DNAJB14, DNM3, DPF1, DPYSL3, DRD3, DSG1, DSG2, DTX3L, DUSP15, DUSP22, DUSP26, DVL1, DVL2, DVL3, DYNC1H1, E2F4, E2F5, ECSCR, EDF1, EDN2, EFNA1, EFNA3, EFNB1, EGFR, EIF2S1, EIF3E, EIF4G2, ELFN2, ENY2, EP300, EPB41, EPHA3, EPHA7, EPN2, EPO, ERBB3, ERP44, ESR1, ESYT3, ETS1, ETV2, EXO1, EXOSC3, EYA1, EZH2, EZR, F2R, F3, FA2H, FADD, FASTKD2, FBXO31, FBXO7, FCN2, FGF1, FGF13, FGF2, FHL1, FKBP4, FKBP8, FLCN, FOXB1, FOXC1, FOXF1, FOXO3, FOXP1, FOXP2, FOXP3, FPR1, FXYD2, FXYD6, FYN, GALNTL6, GAPDH, GAS6, GATA3, GATAD2A, GCH1, GDI1, GDI2, GET3, GGT1, GHR, GIPR, GJA1, GK, GLRA1, GLYATL1, GNAS, GP1BB, GPI, GPR183, GPR32, GRB2, GREM2, GRHL2, GRIA3, GRIN2B, GRIN2D, GRM1, GRM4, GRWD1, GSC, GSK3A, GSN, H1-6, H2BC11, H3C1, H4C8, HACD1, HADH, HAUS5, HBM, HBP1, HDAC4, HDAC8, HECW1, HFE, HHEX, HIP1R, HK2, HMGB1, HMGCR, HNRNPA2B1, HORMAD1, HOXA11, HOXC10, HOXD12, HOXD9, HPX, HRAS, HS3ST5, HSPA1A, HSPA1B, HSPA8, HTR2C, HTRA1, HTRA2, IBTK, ICAM1, IFNA5, IFNG, IFT20, IGBP1, IGF1, IL11, IL12RB1, IL1B, IL1RAP, IL21, IL36A, IL4R, IL6ST, IL7, INO80E, INSR, IQSEC1, IRAK4, IRS1, ITCH, ITGA6, ITGAV, ITPKB, JSRP1, KAT2B, KAZN, KCNIP2, KCNK10, KDM3B, KIDINS220, KIF14, KIT, KMT2E, KNDC1, KNL1, KNSTRN, KRI1, KRTAP10-11, LAMB1, LCE2A, LDB1, LETM1, LGI1, LILRA5, LINGO1, LMF1, LOX, LOXL2, LPAR3, LPCAT1, LPIN3, LPL, LRP1, LRP6, LRPAP1, LRRC30, LY96, MAGEA2, MAL, MAP3K8, MAP4K4, MAP7D2, MAPKAPK5, MAPRE1, MAPRE3, MARF1, MARK2, MAST2, MBD2, MC1R, MCMDC2, MECR, MEIS1, MEIS2, METTL23, METTL3, MFGE8, MFHAS1, MID1IP1, MIS18A, MISO1, MKKS, MKS1, MLYCD, MMP7, MPPE1, MRAP2, MRPL11, MRPS27, MSH2, MTOR, MUSK, MYB, MYO9A, MYOCD, NANOS1, NAPA, NCOA6, NDE1, NDUFA13, NEFL, NELFE, NEUROD1, NF1, NFE2L1, NKX3-2, NLRP6, NME1, NOD2, NOS3, NOTCH1, NOTCH2, NPHS1, NPLOC4, NR0B1, NR1I2, NR2E1, NR4A3, NRK, NSF, NSUN5, NTSR1, NUMA1, NUP37, NXF3, NXNL2, ODAPH, ONECUT1, OPRK1, OR5H1, OR6K6, OR7E24, OXTR, P2RX7, P2RY4, PAWR, PCDHB9, PCID2, PCM1, PDCD4, PDE6A, PDGFA, PDGFD, PDK2, PDX1, PDXP, PDZK1, PEX16, PEX7, PF4, PFN1, PGLYRP1, PHLDB2, PHOX2B, PICALM, PIGL, PIH1D1, PIK3C3, PIK3CG, PIK3R4, PIK3R5, PINK1, PIWIL1, PIWIL2, PKHD1, PLCB1, PLEK, PLEKHH2, PLEKHJ1, PLPP6, PLXNA4, PLXNB3, PML, POC1A, POLDIP3, POLE2, POLK, POLR2D, POMGNT1, PORCN, POU4F2, PPIAL4D, PPP1CA, PPP1R15B, PPP1R3G, PPP2CA, PPP2R1A, PPP2R2D, PPP3CB, PRDM9, PRKAA1, PRKAB2, PRKAG2, PRKCD, PRKDC, PRKN, PRMT1, PRMT5, PRMT9, PROX1, PRR5L, PSAT1, PSCA, PSEN1, PSMA5, PSMB1, PSMB11, PSMC5, PSMD11, PSMD13, PSMD2, PSMD7, PSME1, PSMF1, PTCH1, PTGES2, PTGIR, PTGIS, PTGR2, PTHLH, PTPN22, RAB11A, RAB17, RAB18, RAB27A, RAB29, RAB7B, RADX, RANGRF, RAP1B, RAPGEF1, RAPSN, RARG, RASGRP4, RB1, RBFOX2, RBM24, RBM3, RBP4, RCC2, RELN, RERG, RFTN1, RFWD3, RHOQ, RICTOR, RIPK2, RNF144B, ROBO1, ROCK1, RPRM, RPS20, RPS3, RPS6KA4, RS1, SAFB, SARM1, SAV1, SEH1L, SEMA6A, SERPINE2, SERPINI2, SESN1, SESN3, SFRP1, SGMS1, SHOX2, SIAH2, SIN3B, SIRT1, SIRT5, SIX3, SLA2, SLC13A5, SLC1A6, SLC22A2, SLC22A5, SLC25A4, SLC25A5, SLC26A3, SLC35A3, SLC38A10, SLC38A8, SLC5A4, SLC8A1, SLC8B1, SLC9A1, SLC9A8, SLCO1C1, SLIT1, SLPI, SMAD3, SMAD4, SMAD7, SMPD3, SMURF2, SNAI2, SNCA, SNCAIP, SNW1, SNX17, SNX3, SOCS6, SORL1, SOSTDC1, SPATA24, SPHK1, SPICE1, SPOCK1, SPPL3, SPTAN1, SQSTM1, SRC, SRP9, SRSF7, SSB, SST, SSX2IP, STAT3, STAT5B, STC1, STING1, STK33, STMN1, STOML2, STRC, STRN, STX5, SULF2, SULT1C4, SUMO1, SUPT6H, SUPT7L, SYNE2, SYNGAP1, SYT3, TAF12, TAF1L, TBX1, TEK, TENT4A, TEX11, TFAP2A, TFAP2C, TFIP11, TGFB1, TH, THBS1, THBS3, THOC7, THTPA, TICAM1, TICAM2, TIMP4, TIPE2, TKTL1, TLR7, TM7SF2, TMEM107, TMEM131L, TMEM38B, TMSB15B, TNF, TNFRSF14, TNFRSF4, TNFSF12, TNFSF15, TNFSF4, TNS2, TONSL, TP53, TP53BP1, TRABD2A, TRAF6, TRAK1, TRIAP1, TRIB3, TRIM23, TRPV3, TTBK1, TTC7A, TWIST1, TYMS, UBA52, UBB, UBC, UBE2D1, UBE2L3, UBE2N, UBR5, UFL1, UMODL1, UNC79, USP2, USP33, VAMP8, VANGL2, VASP, VAV2, VCAM1, VGLL2, VIL1, VPS37D, VSNL1, WAC, WASHC2C, WDR18, WDR24, WNT11, WNT2, WNT3A, WNT5A, WNT7A, WTIP, XCL2, XRCC6, YBEY, YY1, ZBTB7B, ZFP36, ZFYVE16, ZIC3, ZNF296, ZNF568, ZNF580, ZNF675, ZNRF3, ZP3, ZPR1
Column: bt-30-1-98-supple2.xlsx-GO_BP-Unnamed_167

Paper: PMC8724844 (part 66 of 138)
